Paper: PMC12532041 (part 1 of 7)
Source: Rummagene, which extracts columns of genes from supplementary tables. Genes are given as human symbols even where the study used another organism, and not in the table's order.

Column: NIHMS2113445-supplement-6.xlsx-Table_S6_DE_Markers-Table_S6_Differentially_Expressed_Markers_related_to_Figure_1_S3
Genes (1693): GALNT3, SULF2, NRG4, CDCA2, TK1, CDKN1C, CASP5, FLI1, RRM1, RHEX, CFH, SLC31A1, PRTFDC1, ARL6, RBPMS2, PRR11, FNBP1, ITGA6, MAP4K3, ANKLE1, FCHSD2, ARL6IP1, SIGLEC12, SERPING1, MEIS1, MYCT1, VPREB1, UBE3D, NBEA, GFI1, CDC6, CCDC138, TUBB4B, EBF1, GRTP1, FABP5, CD24, GYPA, ZDHHC14, PLXDC2, PLXNC1, MYEF2, UBE2T, DENND4A, CXCL16, CEP152, HDGF, RALGPS2, CITED4, DBN1, CALN1, RRP15, CAST, RAB27B, SMYD3, SPATS2L, DBI, TCF7, VEGFA, TMTC1, TOM1L2, NME4, TAP1, HOXA5, ZC2HC1A, PIBF1, C9orf40, RAB37, TRAT1, CFP, TEX9, LRBA, CKAP2, PRKCE, STIM2, PILRA, HBD, CDC42EP4, ZNF711, EVL, CPED1, PARP8, SUCNR1, ZNF385A, ZBTB20, PLCB4, RFESD, NPTX2, MS4A3, TRIM22, MCTP1, CD8A, RAD23A, NMU, ERMAP, CNIH3, IFITM2, S100A4, METRNL, BLNK, ACER3, RIN2, FGFBP2, PLEKHA5, BAALC, CST3, S100A9, PLXNB2, NIPSNAP2, LRRC25, IFIT2, NUF2, ETS1, RRBP1, EVI2A, NCF1, ARAP2, ZNF503, CCR1, DEPTOR, PALD1, SKA3, METTL2A, ANKRD33B, SLC2A6, JAKMIP2, SMC4, MYBL1, AQP1, CEACAM1, ARHGAP10, IL31RA, SLC9A9, DHX33, C3orf80, CCDC120, DNAH14, CENPF, HRH2, KIF20A, PLAC8, PIK3R5, AIF1, ATP8B4, IL6R, EIF3A, RGS2, SFMBT2, PRKAR2B, NEGR1, LPCAT3, NTSR1, UVRAG, LILRB2, MND1, LYPD2, SERPINA1, CD22, APPL1, SERPINB6, TAFA2, PLA2G12A, NLRP12, KIF11, KIF14, GOLGA4, AKAP19, SBF2, NEK2, AIG1, CPNE2, EVI2B, SDK2, LAPTM4B, IL12RB2, MMRN1, AEN, STXBP5, CTDSPL, SECTM1, BACH2, RNASET2, LGALS3, CCNB1, URB1, LOXL3, GYPC, CDK15, CLEC7A, RIPOR1, SMOX, SREBF1, ZMYND8, PLK4, ATP1B2, IFI6, P2RY2, GAB2, CD68, CCDC171, MLF1, ARHGAP23, NCS1, DDX21, AFG3L2, NINJ2, NOP10, CD3G, ADGRL1, COCH, NAV3, TEC, FCGR3A, TMEM154, MMP2, FCAR, TESPA1, NTF3, OBSL1, ERC1, MCM3, ORC6, AXL, CD2, MGST3, CX3CR1, MPO, MNDA, CTSG, FCRL1, MCM5, ZYX, KDSR, HOXA7, BCL11B, PTPN4, ATG7, PTPN22, CD4, RAP1GAP2, DLGAP5, MPC2, ABI3, ANLN, FCRL5, CST7, PICALM, CDC42BPA, ADAP2, UGCG, SPAG5, CYFIP2, ROCK2, NOC3L, ADD2, ENPP3, KIAA0825, KIF7, SLC26A2, TACC1, GOLGA8M, GFUS, RNASE3, RSPH3, TSPAN13, FXN, RBP7, MAPK8, H4C3, RCL1, MAP1A, SLC2A5, APOBR, RCSD1, GZMH, C12orf75, DUSP10, CARD11, ISOC2, TLCD5, FCMR, DBF4, NECTIN1, ARHGAP11A, NFIX, HEMGN, FARS2, ADGRG6, MTSS1, LTB, DDI2, SLC37A4, BSDC1, CPEB4, TFR2, RHCE, CSGALNACT1, LONRF1, ITFG1, BRCA1, PBK, UBE2E2, NKAIN2, C5AR1, CD300LB, DYNC1LI2, ITM2A, TXNDC12, BCL2, CD163, GATA3, ADRA2A, H1-5, NAA25, FKBP11, TMSB4X, GAB1, TASOR2, HBB, PDE4D, THADA, ZNF703, DACH1, PPFIBP2, ANKRD12, HSP90B1, NCAPD2, TNF, HSPA1A, GADD45B, IPO11, BUB3, SH2D1A, REXO2, CD247, DUSP4, EOMES, CENPE, RPGR, TIMP3, PRPF40B, ADCY9, RNF152, TBC1D9, CES1, NOG, FYN, ZFAND3, S100A10, CCNE1, RGCC, GIPC3, FOXM1, CSF3R, IRAK3, NFIA, STXBP6, H1-0, PRKAR1B, ESF1, CLEC10A, SPINK2, RGS18, ST3GAL5, JPT1, FOXJ1, BOP1, RAB11FIP1, RGS1, TBL1X, LAS1L, MAP7, UBAC1, TGFBI, LYST, KIF18B, FOS, SH2D1B, KIF15, SPAG6, LACC1, LITAF, ITGA2B, NECAB1, ING1, TUBA1C, AHSP, ANKRD28, DPYD, KLF6, EPN2, FGD5, RTKN2, MBD5, SGMS2, SV2A, IGFBP7, HVCN1, PLCB1, SUPT3H, B2M, CKS2, PAG1, ZNF804A, LSP1, SPDL1, POLE2, KLF2, MYO5C, CCDC14, DHX57, SLC43A1, TPSB2, IER3, LRRCC1, JCHAIN, ENOSF1, TBC1D23, TENT5A, TNFAIP2, TFRC, DTL, TUBB, HCK, ARAP1, ADA, CD82, DAB2, ATM, MYH11, MTURN, PAX5, MFHAS1, PRDM16, TESC, LAT, PTTG1, NEXN, SLX4IP, CCL5, FAM107B, PTRH2, THUMPD2, CCDC136, CEP57L1, FUT4, TUBA1A, CEP135, LFNG, IL3RA, PRXL2A, KLF5, UBE2C, PLS3, IPCEF1, TRIM10, NRF1, CDCA3, SLC43A2, MYOF, SLC35D4, BAG3, BEX3, LILRB1, TYROBP, PIP5K1B, KCNQ5, KLF12, PSAP, PLBD1, FRMD4B, WDR43, CKAP5, AZU1, DYNC1I1, CLECL1, NXPE3, TSPAN2, CCDC62, GP1BA, PCLAF, MAFF, A4GALT, FCN1, SH3KBP1, LRMDA, HES6, GNL3, CLC, APP, PID1, ZNF69, GBP5, CDC27, UNC119, ABCB1, TMEM273, IL2RB, TMEM71, H2AC6, ZNF793, PRLR, P2RY13, TMEM268, IL4I1, HMMR, SPC25, CLNK, CLEC12A, GBP1, EMP1, GCH1, PDLIM1, DEPDC1B, MGAT3, GRAMD1B, BCAP29, KLF4, DMTN, RECK, CDC25B, ZFP36L1, FTH1, CDC16, CCDC154, DUSP1, MED12L, SLIRP, SLFN13, TCF7L2, PADI4, KIF20B, KBTBD11, TRAK2, GYPB, H2BC15, MAFB, SERPINB1, CARM1, TMEM14C, ENG, MMP28, PKMYT1, UBASH3B, MYCN, VCAN, ARHGAP30, UBE2S, BIRC3, CTSS, SPTA1, OSCAR, PPARA, SPON2, TRIB2, DZANK1, TNFSF4, PRKG2, SP140, BPI, ZFP36L2, ZNF37A, TSPOAP1, PLOD2, PPT2, MIB1, KIAA1958, TLR2, ID2, STAR, CD200, HTR4, ANXA5, LDLRAD4, ITGAL, OTULINL, PTGER4, FOSL2, FOSB, ZSCAN30, WRN, MPIG6B, MCL1, KYNU, PDE4B, RCC1, PCNX1, SAMHD1, SEC24D, GNLY, DNAAF2, SELENBP1, KLRF1, SLC2A3, ENTPD1, CCSER1, PNPO, SMIM24, CSF2RB, VAMP5, STON1, TSC22D3, LCORL, CD6, ESCO2, KIAA1328, BIRC5, PAICS, LBR, CLEC11A, TTC27, GTSE1, ACSBG1, SGO2, ATAD5, RAD51B, NBL1, MACC1, LDLR, FGR, SERPINB8, ZBTB16, KPNA2, MRPL35, FRY, HERPUD1, CEP192, GRN, HAUS6, SMIM3, GLIPR1, ITGB1, CD3E, GNG7, PRTN3, DIAPH3, HSPA8, MPEG1, XRCC2, WDR76, LGALS3BP, CIP2A, BICD1, KANK2, HCST, RAB30, FAM181B, CD36, ELMO1, XYLT1, DOCK2, NRGN, HDAC9, ZFAT, STAT5A, HSP90AA1, TLR4, ISYNA1, LMF1, GAD1, SCAPER, CD300A, VAT1, NCAPG, PARPBP, TNS1, NRP1, DIAPH2, MRPL2, RFC3, TEX14, ALAD, IL4R, RHOQ, PKN2, CCNA2, CFD, UCHL1, RPS6KA5, VAV1, ALDH2, HBA1, CNRIP1, KRT13, MAN1A1, CD83, PRDX2, PKP4, SH3RF1, CENPV, DPP4, KCTD12, ATF7IP2, ANKRD18A, MS4A6A, G0S2, LGALS1, NAMPT, TPM4, HDAC7, PTMS, KIF4A, RHAG, EHBP1, FEN1, UBE2H, ASH1L, SLFN12L, TAF1B, NEDD9, VAV3, SLC22A15, MSI2, CXCL8, UNG, CCNB2, TOP2A, HMGB2, MCM2, MILR1, TBC1D32, SEMA7A, TMEM141, ARID3A, ZNF843, ITPRIPL2, CD72, SLC24A3, UGT3A2, LBH, MTMR11, CCL3, CCNF, LIMD2, ADGRE5, VCL, RCAN3, FAM89A, GCSAM, MYBL2, CDH23, ZFP36, CAMK1D, S100A8, SAT1, BCL6, EXO1, CHST2, PECAM1, LILRA5, NPR3, BRCA2, LY86, EIF1AY, PRKD3, CYBB, ZNF573, CCL3L1, AP1S2, ADGRE1, KEL, CDA, TIMP2, RUNX2, HSPD1, ELOVL6, PBRM1, DNAAF9, SMURF2, DNAJC11, SLC16A9, CLTC, PPOX, FCGR2A, IRS2, NFIB, CTSE, KIFC1, XKR6, SIPA1L1, ARID2, CELF2, WDR7, KIF18A, GPBAR1, PRR5L, CENPP, VIM, MZB1, ATP7B, P2RY10, PRKCB, POU2F2, CLCN4, ATF5, GLRX, SGO1, EXOC4, GPHN, HSPA1B, OAS3, ASPM, MSRB3, RRP12, GALNT14, UTP20, CACNB1, STRADB, CEP126, GNAL, FNDC3B, LPAR6, PELI2, HEXIM1, CHORDC1, RNASE6, GPR183, PEX11G, CEBPE, CDYL, SH3BGRL3, TXK, SGPP1, ANKRD44, H2BC5, AKT3, ZSWIM6, CEP97, ARL15, GPR174, HOXB3, MME, SYNGR1, APOLD1, NEURL1B, CCL4, ZMAT1, RAB31, SCML4, JUN, SERPINB2, DLD, GPSM2, LXN, LILRA1, FAM169A, IL1B, DDX10, SDF2L1, PSMB9, HGF, TSPAN5, MYO1F, CXCR4, RHBDD1, ATP2B1, GCLM, RIF1, POU2F1, ALDH1A1, HSBP1L1, TUBB2A, MED1, BCL2A1, CORO2A, RFX8, TST, IRF1, ZHX3, LMO4, ANKRD6, EIF5A, SRI, DCAF11, HPS4, TCAF1, L3MBTL4, AIF1L, COMMD10, CD160, UST, WNT5B, RASGRP4, BHLHE40, DMXL2, STOM, PDZK1IP1, GNGT2, LAT2, BTBD9, MYOM2, CASP3, MTHFR, LYN, EMB, BOLA3, GSTM3, FBXL20, AUTS2, CLMN, OAT, HK3, CD96, SCN9A, LGALS2, CDKN3, PLEK, SLC40A1, NLRP1, TLCD4, CD302, AGFG2, HAUS3, GTF2H3, FCGR3B, FGD4, CDKL1, MAGED1, DOCK10, ACSS1, HMGB1, MIMS2, ZNF808, PROM1, IRF8, INVS, LCP1, GSTP1, RHOB, PTP4A3, ALAS2, CLEC4E, ZWINT, CDC20, IKZF3, C1orf162, SGK3, LRRK2, CPXM1, TNFRSF1B, FCER1A, ATP13A3, CTTN, MAML3, RACGAP1, IL32, DLC1, SEC14L4, NPDC1, PLD1, MAML2, DDX1, CD101, CD300LF, AFF3, UROD, TLDC2, MEGF9, NADK2, PNPT1, CLEC9A, CALR, CASP8AP2, PLK1, PGRMC2, PCDH9, ST3GAL2, NDC80, GIMAP4, SNX22, SPTBN1, PTGDR2, BEX1, CTSH, KMO, SLC29A1, SIK3, APEX2, SAMD8, CA2, SRGN, EPCAM, TOX, ZBTB7A, TTK, BUB1B, CCT6A, CAVIN2, TPSD1, HMGN5, PPP1R17, PRF1, DUSP6, MTMR8, KNSTRN, AFF2, ABCB10, ZNF251, BAHCC1, CDCA7, ABCA2, LST1, DPYSL3, MANF, EHD2, GLRX5, BCL2L11, DDIT4, MICAL1, ECT2, RFLNB, ADRB2, APOBEC3C, RANBP10, OTUD1, TNFAIP3, NAT10, TMTC2, SLC8A1, TUBB6, CXCL3, CAPG, SLC45A3, AOAH, DNM3, TNFRSF13C, TAGLN, TPTE, VNN2, KAT2B, CD226, TTLL7, RHOBTB3, PPP1R14A, EXOC6B, RNF149, PKLR, MYC, SMIM14, CDKN2D, ACSM3, ASGR2, PCNA, CHST15, SPOCK2, TMEM14B, PRUNE2, NR4A2, AURKB, SLC22A16, TSPAN17, SRPK1, CDK1, RASGRP2, CENPA, S1PR5, SPRED1, GUCY1B1, KLRD1, STAB1, DTYMK, NINJ1, JAK3, COL24A1, HDC, FECH, CSF1, HMBS, EIF5B, ZCCHC7, ERCC6L, GUF1, CAV2, ANK1, FAM114A2, RAN, CCR2, PIK3CD, ANGPT1, NAAA, GMPR, MXI1, DYTN, PTPRJ, LEPR, F2R, IFITM3, SLC7A7, EGR1, IQCB1, NUSAP1, MBOAT2, SLA, AURKA, DISC1, SHPRH, BORA, FADS2, GPR18, NCEH1, C19orf38, CTNND1, CYP1B1, AMMECR1, ERG, SELL, EREG, SERPINI2, SPARC, ARL4C, RYR3, TNRC6B, CYBA, CMTM7, HEATR5A, TBX21, CD84, GDF11, NR4A3, PLEKHA1, SLC44A1, ZNF385D, TNFSF10, BLVRB, GIMAP1, GIMAP7, PKHD1L1, EGFL7, HBEGF, H1-3, IL7R, ANGPT2, CD3D, ITGA9, PUM3, ANXA2, PYCARD, CD300E, OSBP2, CEBPA, AKR1C3, FBXO5, RBM38, CORO1A, MYZAP, FNBP1L, ITGAM, RHOH, MPPED2, RNF213, IL1RN, ARHGAP6, NCAPH, RNLS, RHOC, SERPINB10, SEC22A, ADGRL2, LILRA6, HLF, ABHD5, GABPB2, HELLS, NFKBIA, ARHGAP25, CDCA8, ST6GALNAC4, SNED1, PAK1IP1, CACNB2, DHFR, S1PR1, FCER1G, ALOX5AP, CCNE2, APOC1, PMAIP1, CPLANE1, CKAP4, ARHGAP19, CCDC34, CD69, OAS1, CLCN3, AKAP13, SOCS2, PPME1, GSN, FUT7, DNTT, SNCA, SLC4A7, FAM13A, POLA1, CDH2, STEAP3, CD93, C1QTNF4, CDCA5, RETN, SLC22A4, NAP1L3, IL1RAP, FHIT, PBX1, S100A11, SLFN5, ITM2C, DNAJC9, CLSPN, PDE3B, LY6E, ATR, CSF1R, CAVIN1, NEK1, KLRB1, AHNAK, NFKBIZ, FGD2, ARHGEF12, S100Z, MCM10, PTPRE, CA1, B3GALNT1, ZNF333, FHL2, NCF2, NCOR2, SPC24, HAGH, MNS1, RNF182, TPM1, BASP1, ELANE, SOX6, SUPT16H, RASSF4, DOCK1, PIGQ, SCMH1, SEL1L3, SIPA1L3, KCNE5, CEP128, LTBP1, S100A12, TBXA2R, KLRC1, NKG7, TRIB1, XBP1, MKI67, WARS1, SLC48A1, WAS, CASP1, DOP1A, ETV6, RUNX3, CD180, PPP1R18, NEDD4L, MAP2K5, BIN2, PYHIN1, CPVL, ISG15, AGBL2, ADM, IKZF2, SLC12A6, CRHBP, TLR8, IMMP2L, EIF2AK1, MGST1, TPSAB1, ATP1B1, PHACTR2, SLC15A3, ARV1, PHACTR1, TTLL12, CDKN1A, CENPU, CHRM3, RHD, PTGS2, SLC25A37, EPB42, SFTPD, CCDC175, PELI1, GFI1B, KMT5A, CD53, RAD51AP1, PLAUR, CD48, MX2, SYNE2, NUP54, TYMP, ACTG1, HEBP1, PTH2R, SEMA3C, ARID5B, PAWR, C1QA, CCP110, GAS7, SLC25A21, CYRIB, GYPE, CEP350, HJURP, APOBEC3A, ORC1, IER2, ROBO4, CD79A, TASL, FAM178B, AFG1L, PAK1, LCA5, SLC43A3, BANK1, FANCD2, HBA2, AKAP7, HOPX, IGSF10, JUNB, PTPN13, RORA, PLIN2, UTRN, LYAR, CDC25A, SLC38A5, NMNAT3, CR1L, CD52, ST8SIA6, KHDRBS2, TMEM176B, ABCB4, CD79B, CPOX, AKAP12, SPTB, FLT3, ALOX5, SOCS3, MFGE8, TMIGD2, ITGB2, CD7, CLASP2, ANKH, SERPINF1, KLF1, PPP1R9A, IRF7, CAMK2D, PLCL2, KIF23, TNPO2, WDR54, NIBAN3, LRRK1, ANXA1, PIM1, DUSP2, MARCKSL1, PMP22, TCF4, CDCA4, SIRPB1, DHRS13, FUT1, ADAM28, BTG1, WDFY4, FSCN1, TYMS, MFSD2B, FAXDC2, RAB32, PDE3A, UTY, HBG1, XK, ITPR1, SETD2, SAMD3, DGKE, DEPDC1, C1orf21, SLBP, PTPRC, TROAP, INPP4B, DKC1, FCER2, CDH1, PRAM1, TFEC, MS4A14, CLEC4A, PKM, KCNE1, DUSP5, PRKCA, CAPRIN2, CEBPD, ADGRE2, TMEM176A, CD14, SLC31A2, NBPF10, KCNH2, UACA, DAAM1, EPOR, SNX18, TUBA1B, LMNA, SCART1, CD109, KREMEN1, TACC3, GPATCH4, TNFRSF8, NET1, LYZ, MS4A2, HMOX1, SLC6A8, GZMB, F13A1, ARHGAP26, FTCDNL1, P2RX5, ST3GAL6, HBM, SOX4, SEMA4A, CTCF, SLC2A1, TNFSF13B, TREM1, ACHE, CD37, DDAH2, ZNF600, TXNIP, USP32, TMSB10, SCLT1, FPR1, CD74, GZMA, OLR1, SYT17, BACH1, ADIPOR2, CDKAL1, JAML, GAS2L3, DYRK3, SLC4A1, MELTF, EMCN, ITGB7, GAPT, CRISPLD2, MMP17, CLMB, TGS1, SELENOP, GATA2, CCDC112, DUT, KNL1, STAG1, PARVG, TGFBR3, CYTH4, VDR, NOCT, FKBP4, SLAMF7, PRKCH, SLC11A2, SMC2, SLAMF1, MEF2C, IGLL1, HOXA9, SNX24, RBM47, DERL3, GAS2L1, TGFBR2, ARHGAP15, ALDH7A1, MDFIC, AREG, PKD2, GCSAML, TYW1, CD1C, BRIP1, LINGO2, DNAJA4, POU6F1, CLEC2B, SLC25A39, PLD4, TFDP1, TPGS2, HIP1, TRERF1, QPCT, MS4A7, SLC16A3, ABCC3, COTL1, CD34, BDP1, CKAP2L, FBN1, MS4A1, FOXRED2, ACTN1, PRKDC, SIDT1, RRM2, POLD3, CLU, SLAMF6, ANTXR2, IL17RA, ARHGAP24, CSE1L, LAIR1, MELK, DPPA4, DAPP1, PHGDH, FGD6, CISD2, WDFY2, DHX29, CARNS1, GSTM5, NAALADL2, S100A6, DSE, CTNNAL1, MDK, CBLL1, SLC18A2, SIGLEC10, HPGDS, TCEAL3, PAN3, ARMH1, ORAI2, KIFAP3, SLC38A1, COL19A1, ATAD2, GTPBP4, NFAT5, CYYR1, MAL, ZNF432, NLRC4, BUB1, JARID2, NUCLEOLIN, BRAF, MCM4, MSH2, GBP2, PATJ, PRSS57, MAP3K2, ALCAM, TUBG1, FYB1, MYH10, ENO1, TCL1A, FAF1, DYSF, PPM1K, NLRP3, CD59, OPTN, HACD3, FREM1, CIITA, CTSL, ABLIM1, MYL4, CCDC152, RREB1, FGL2, GATA1, PITPNC1, LILRB4, TBC1D8B, PARS2, MKNK2, HOOK1, NRIP1, ABCA13, BST1, TANGO2, CD86, SMIM10, IGSF6, CPA3, MCM7, SERPINB9, HPGD, S1PR2, NREP, VSIR, SMIM1, LPCAT2, CIB2, CITED2, ICA1, PA2G4, MINPP1, PPFIBP1, RNASE2, ATP5IF1, SLC11A1, RAB29, AQP3, DYNC2I2, CLDN10, SYNE1, TUBA4A, ST6GAL2, SKAP1, KIF2C, OSBPL1A, PRKCD, SCIMP, MON1B, ZNF644, RIPOR2, ID1, SPI1, SEMA4C, METAP2, SSBP2, GALK1, GPR173, MARCKS, MACIR, TPX2, CSTA, CDK6, ITGAX, CHAF1A, LIMCH1, MCEMP1, WWOX, RBBP8, SOD1, KCNK6, HNRNPAB, BMF, PIK3IP1, GBP4, GALNT6, HLTF, HSPH1, LILRB3, FBXO7, HP

Column: NIHMS2113445-supplement-6.xlsx-Table_S6_DE_Markers-Unnamed_7
Genes (1545): ANGPT1, FAM107B, ANKRD44, PTMS, FAM89A, AKAP13, GALNT3, OBSL1, SGO1, HSP90B1, LY6E, BACH2, PTPN22, SNCA, ZSWIM6, CLCN4, PRKDC, ARHGAP6, EIF3A, KYNU, DAPP1, IGLL1, DBI, DHRS13, PSAP, TEC, SLC22A4, STRADB, CCNB1, TESPA1, PARVG, VMO1, CENPU, ITPRIPL2, CDKN1A, SPDL1, UBE2C, MED1, SERPINB8, IRF7, RAD51AP1, TYMP, S100A9, ITGB2, CCNA2, AURKA, FGD2, GOLGA4, NMNAT3, SLC7A7, POU6F1, CCDC112, NRARP, ANKRD28, JCHAIN, SERPINF1, IFITM2, PPFIBP2, SLC6A8, ABCD2, PAG1, TYROBP, DDX51, LRRN3, HMGB1, LRBA, DOCK10, TIMP2, PRKAR1B, CPEB4, BRAF, TRIP6, DKC1, CCNB2, SPARC, SPATS2L, MS4A3, RNF213, DDIT4, SLAMF7, PITPNC1, LILRA6, SLC29A1, TUBG1, ABCA13, HSPA1B, MGST1, ITGAM, DUSP6, ATP5IF1, ARID2, S100A6, CDC20, ZWINT, NCAPH, CKAP5, C1orf162, VOPP1, FSCN1, MCM7, WIPF3, FOXM1, MAOA, MED12L, ING1, ARHGAP30, S100A8, ARHGAP19, HRH2, BTBD9, PROM1, BACH1, MMRN1, HJURP, CCR1, GSTM5, STIM2, PLIN2, MXD3, JPT1, AQP1, CTSG, GRTP1, FRMD4B, PADI2, LCORL, CDC6, TRIB1, PDE3B, NR4A3, CD83, DENND4C, MYC, TTLL12, ACP5, EIF1AY, TLR2, LIMD2, CD200, PLD4, SNAI1, TCAF1, IL32, CHAF1A, CTSH, MAML2, SLFN13, KCTD12, PILRA, SLC43A2, FECH, RRP15, VNN2, ETV6, CENPF, PLA2G12A, ABCB1, METAP2, OTUD1, DYNC1LI2, C5AR1, TNFSF13B, LILRB4, KIF26A, ARAP2, SIGLEC10, TLDC2, DUSP2, EVI2B, CLEC4E, DTYMK, AKT3, AIG1, CDYL, S100A11, DPP4, CDC27, SH2D1A, LBH, ZSWIM9, RCSD1, TPM4, MX2, CD93, ZNF385A, ABAT, ASPM, CDK6, HDC, MCEMP1, ST6GAL2, IGSF6, RNASE3, GCLM, ARHGAP15, UNC119, CCL4, GYPA, EXO1, PARPBP, ACER3, OSBP2, SYNGR1, CD79B, SLIRP, RFESD, H4C3, RHOQ, TGFBI, CISD2, SELENBP1, ATAD5, MGME1, RHCE, FKBP4, DUSP19, KIFC1, METRNL, ADIPOR2, CEP57L1, ALOX5AP, OAT, NR4A2, NAA25, NET1, ZNF703, NOP10, AKR1C3, MYBL1, ZFP36L1, GYPE, P2RY2, DIAPH3, ORC1, CD69, MYZAP, GAD1, SMURF2, HACD3, PTTG1, EPB42, HIP1, PCNX1, MRPL35, HSBP1L1, ALOX5, CDKN1C, LRRC25, GABPB2, TCF7, TMIGD2, SLC31A1, PDLIM1, GAS2L1, PPOX, KNDC1, SGPP1, NECTIN1, PMP22, BRCA1, SERPINB6, CEBPD, IL3RA, UNC13B, BEX3, CEACAM1, TSPAN13, PNPT1, CSE1L, CASP1, FCGR2A, MROH6, DDI2, PRR11, SLC11A1, RREB1, CALR, WDR76, DNAJC11, PIK3R5, CLEC11A, DBF4, LST1, C1orf21, RBM38, DCAF11, GALNT6, KCNH2, LILRA5, TNFSF10, PRKAR2B, SEL1L3, ADD2, S100A10, HOXA7, UBASH3B, CD86, FBXO7, FOSL2, CD84, TUBB6, PRKCA, SLC18A2, UNG, GZMH, ZNF385D, F5, KIF20B, MKI67, PPP1R17, KDSR, SGO2, LRRK2, JUN, CTCF, GFUS, KEL, CD3E, TNFRSF1B, CD300E, PLOD2, ZNF644, JARID2, CLASP2, HBG1, TTC27, REXO2, SPTBN1, TRAK2, MXI1, FHL2, SLC22A16, ATP8B4, SETD2, RFX8, SLC2A5, C1orf198, PARP9, ITPR1, SNX22, UGCG, FCGR3A, PRAM1, KREMEN1, ACSBG1, NCEH1, CDH23, ENPP3, EGR1, GMPR, RGS18, CKAP2, CENPV, GAPT, KLF2, ITGA2B, SLC11A2, MPEG1, CD14, APPL1, RRP12, BST1, BRIP1, CAPRIN2, CDKL1, ERCC6L, S100A4, PGRMC2, ZCCHC24, PYCARD, NEGR1, MARCKSL1, DHCR24, SPC24, GFI1B, ORC6, SLC37A4, SEMA3C, LPAR6, TRIB2, CXCL3, NKG7, NAT10, AIF1, MEIS1, PLEKHA1, CR1L, ITGB7, HMMR, CDA, LMNA, HEATR5A, SEMA7A, SPI1, TPSD1, MAML3, PID1, STXBP5, HES6, NTSR1, RHOB, NUSAP1, ADRB2, ZNF711, ARHGAP23, CHRM3, FGL2, DAAM1, MEF2C, TAFA2, CLEC12A, TPSB2, CAV2, ITGB1, MAP1A, SLC43A3, CD82, MS4A1, MS4A14, ROCK2, EXOC4, CDCA8, RHEX, SRPK1, LYST, TRAT1, RYR3, ADGRL2, GZMA, SLFN12L, WDFY2, H2BC15, TYMS, VDR, TMTC1, TMEM176A, ADAP2, HMGB2, SPON2, ZBTB7A, RAP1GAP2, NOXRED1, MPO, BLVRB, FAM114A2, ARHGAP11A, SELL, LMO4, LY86, TAP1, PRTN3, CD7, ADA, ZCCHC7, MNDA, LSP1, SERPINA1, FUT1, NLRC4, TUBA1B, KLF6, PRKG2, SEC14L4, TUBB, ID1, BSDC1, DNAAF2, C19orf38, NAALADL1, IPO11, PAWR, TST, PLEK, ZNF333, SLBP, MCM2, PLAC8, B3GALNT1, GBP2, P2RY10, LAT, HERPUD1, TUBA4A, MBOAT2, CRACD, SHPRH, SLC2A1, CDCA4, FAM174B, ITGAL, OVGP1, ST3GAL6, ARV1, SLC14A1, RECQL5, CRHBP, CPVL, ITM2A, DMXL2, ACTG1, MMP2, UBAC1, NFIX, LAPTM4B, NECAB1, S1PR5, NFIA, HOOK1, PTPRJ, ZBTB16, TFEB, CDH1, TACC1, ACSM3, C9orf40, CITED2, IL2RB, MYOF, CXCR4, FANCD2, FLI1, CLU, ERC1, SKAP1, FREM1, QPCT, DEPDC1, CD52, H1-3, NEK2, ZDHHC24, SPOCK2, LTBP1, TNFRSF8, MFHAS1, PAM, HELLS, HES5, OPTN, RIPOR1, LILRB3, ZSCAN30, ANXA5, PIK3CD, LBR, NBPF10, OSCAR, DTL, DEPTOR, C12orf75, PTRH2, CKS2, BIN2, DHX33, SLC25A39, PHACTR1, GAS7, WDR43, CTNND1, MPIG6B, SLC4A7, BOP1, KLF12, ANXA1, TNFSF4, TTLL7, CD302, CD2, REV3L, ZNF804A, PRKCH, PAN3, PRDX2, RALGPS2, PIM1, PBK, SMC2, AZU1, CA2, CCT6A, LFNG, PDE4B, ST3GAL2, WDR49, PBX1, LYPD2, ATR, RIN2, PLXNC1, HDAC7, COTL1, AFAP1L1, NUP54, PCLAF, ITFG1, ZC2HC1A, RASSF4, IFIT3, IL17RA, MND1, CAVIN2, TSPAN5, OAS3, RASGRP4, BRCA2, SAT1, ADGRE5, SMIM24, RAB32, MAL, GLIPR1, NAAA, LACC1, CDH9, PARP8, PLCL2, SFMBT2, NDRG3, IMMP2L, ABCC3, KCNK6, ANGPT2, RBM47, RHAG, PPARA, AMPD3, TRIM22, OTULINL, S1PR1, ATM, CLEC4F, DDX21, KCNE5, ITGA9, IFNG, GNLY, CYFIP2, CALN1, ATP13A3, SPRED1, IKZF2, KLRB1, POLA1, NMU, SCLT1, TBC1D9, KLRD1, DZANK1, FTH1, SECTM1, DHX29, ARHGAP26, RNF182, FCN1, PTPRC, HDAC9, CENPE, DPPA4, NBAS, GCH1, STEAP3, SLC24A3, PADI4, HK3, SH3KBP1, IRAK3, ACSS1, GUCY1B1, PUM3, GPBAR1, GSTM3, NRIP1, ZFP36L2, ST8SIA6, PHACTR2, BIRC5, EREG, CEP152, ERG, CCDC175, TENT5A, CEP290, ABLIM1, BDP1, ARAP1, NEURL1B, ZNF394, H2BC5, MADCAM1, CD8A, GZMB, CAMK1D, ITGA6, MAFF, CSF2RB, MSRB3, BUB1B, CLGN, CASP3, STK33, CPLANE1, CLEC2B, MRPL2, PTPN13, CLEC7A, IFIT2, TGS1, TLCD4, KLF1, SYNE2, CORO1A, DOCK2, PSMB9, SLC48A1, TACC3, MCTP1, NCAPD2, AREG, MCL1, CD3D, GOLGA8B, FYB1, VEGFA, CCDC14, PLAUR, LRRCC1, PTP4A3, CD37, AHRR, CDCA7, OSBPL1A, TBC1D4, RIF1, DIAPH2, CEP128, SH3BGRL3, NLRP1, POC1A, CORO2A, EIF5B, TMSB10, EIF2AK1, MCM5, SLC16A9, KIF18A, BPI, PPME1, ALAD, CASP8AP2, EMP1, SERPINB2, SIPA1L3, CD59, FUT4, MS4A6A, LOXL3, RUNX2, MKNK2, C1QA, GLRX, MELK, DYNC2I2, ZFP36, TK1, HEBP1, XYLT1, MARCKS, ENTPD1, IL1RAP, ALCAM, COMMD10, MAGOHB, RPL3L, SUPT16H, CCP110, BOLA3, IL7R, PRKCE, CAST, TPSAB1, DACH1, SV2A, VAV3, GATA2, CEBPA, SMIM3, ICA1, RACGAP1, MCM3, TUBA1A, KANK2, KHDRBS2, GNGT1, PTH2R, CD68, OLIG1, RRBP1, RIPOR2, VCAN, NADK2, GPATCH4, CYTH4, CPXM1, FGD6, ENG, NCF2, C3orf80, CSF1, PIGQ, DUSP10, BCL2A1, ARMH1, TMEM141, MCC, PTPRE, TAGLN, ERI2, CARM1, URB1, TFDP1, FADS2, PATJ, H1-0, LAS1L, GAB2, CD109, FCMR, WAS, A4GALT, RBP7, ANKRD6, TXNIP, TBC1D23, SLC15A3, KRT13, SLC2A3, SLC16A3, LAIR1, PLXDC2, IRF1, EPCAM, BASP1, TSPAN17, TSC22D3, MGAT3, HBA1, STXBP6, CLEC4A, FOXRED2, SKA3, FDXACB1, TTK, BBOX1, PPP1R3D, FNBP1, SLC12A6, GDF11, CFP, HOXA5, GLRX5, SGMS2, RCL1, PELI2, IRF8, HAUS6, PKP4, S100A12, PKM, MEGF9, NUCLEOLIN, H1-5, DUT, GNL3, FZD5, IL1RN, OAS1, DLGAP5, EVI2A, RRM1, SLC43A1, H2BC17, LPCAT2, IER2, LILRB2, PTPN4, SLC2A14, SIDT1, HAGH, PMAIP1, F13A1, RAD23A, CPED1, TNFAIP3, PAX5, XRCC2, PLBD1, GCSAML, BCL2L11, NAALADL2, SSBP2, MIMS2, CDK15, CCL5, TLR4, SCN9A, ENO1, ARHGAP18, MAP7, GIMAP4, TNS1, GADD45B, RAN, NDC80, AFF2, TESC, GTF2H3, KBTBD11, HSPD1, SLC2A8, CCDC136, CD34, KMT5A, WRN, PIP5K1B, UBE2S, TNFAIP2, ZNF568, UROD, TMEM154, TRIM10, LYN, VAT1, MGST3, GYPC, GIMAP1, DBN1, SREBF1, SRI, PKLR, HMGN5, RNASET2, CDKN2D, FKBP11, CNRIP1, TCEAL3, MFSD2B, SERPINB9, DPYD, SLC36A4, COCH, ATP7B, FUT7, SLA, SLC40A1, ANK1, ESCO2, SPTA1, CCDC15, CLECL1, SLC8A1, STAT5A, H2AC6, JUNB, FPR1, ERMAP, CAVIN1, ABHD5, MRAS, SOX4, NEK1, IKZF3, PDE4D, CASP5, ISYNA1, AP1S2, LEPR, LIPN, SHMT1, G0S2, PLD1, MDFIC, FAF1, PRXL2A, FBXW7, RNASE6, SYT17, EIF5A, PRKCD, MCM4, SH2D1B, FOS, LGALS1, AKAP9, CCDC34, MZB1, SLC31A2, MCM10, CDC42BPA, FCER1A, GPSM2, TRMT9B, LYZ, ZNF7, RGS2, HSPH1, CDC16, CST3, DGAT2, ANKLE1, MANF, LGALS3BP, KIF11, RAB11FIP1, RMI2, PKD2, PRF1, CKAP4, BTG1, CFD, IGSF10, PHGDH, TCF7L2, NAV3, ATP1B2, INPP4B, ACHE, TMEM14B, LXN, NAMPT, GRAMD1B, MFGE8, PNPO, TROAP, ADGRE2, ERICH6, DNAJC9, SYTL2, SOCS3, ETS1, GPHN, ZNF37A, SMYD3, BCAP29, IL6R, SLC4A1, MTMR8, IL12RB2, APEX2, MS4A2, ATAD2, RAB29, BANK1, RFC3, TFRC, SERPING1, KIF4A, ZNF175, CYBB, RHOC, ARL6IP1, MPC2, TLNRD1, HPS4, FLT3, CDC25A, NOC3L, CEP135, TCF4, POU2F2, ITGB8, ARID5B, HAUS3, WARS1, FAM178B, S100Z, CTSS, DMTN, TMTC2, MAN1A1, DNTT, CX3CR1, HES4, STOM, BAHCC1, PRR5L, CTTN, AGFG2, CSF3R, HOXA9, WWOX, EMB, ATF7IP2, SP140, BUB1, FCHSD2, RGS9BP, CLTC, APOC1, SPC25, LAT2, UBE2E2, LYAR, CFH, P2RY14, ISG15, LPL, GTPBP4, ITM2C, RAB9B, FABP5, SYNE1, ADAM28, ABI3, CLCN3, GYPB, ADGRL1, ARL9, HDGF, MTHFR, ATF5, SLC45A3, XK, CDKN3, IL4R, ALDH1A1, HP, TNPO2, CLIP3, APOLD1, HSPA8, TBX21, PIK3R6, PRSS57, CDC42EP4, ADGRG6, PAK1IP1, TLR8, CCL3, CD53, CHORDC1, TEX14, KIF23, HPGDS, PRKD3, TMEM86B, CDCA5, ZNF395, HBEGF, NFAT5, POLE2, GNGT2, SMC4, FRY, PLXNB2, HVCN1, LPCAT3, ELOVL6, AUTS2, ITGAX, ST6GALNAC4, UBE2T, CXCL8, OSM, AOAH, MYL4, KCNQ5, PALB2, GSN, ASH1L, FYN, TIMP3, ZFAND3, FAM90A1, ISOC2, HOXB3, ENOSF1, GUF1, POU4F1, SCIMP, SAMD3, ZNF503, PLS1, NUF2, ATP1B1, SERPINB10, CCNE1, PPT2, TUBA1C, MYH10, RANBP10, ALDH2, HPGD, LTB, MINPP1, EVA1B, NEDD9, MYCT1, NCS1, HSP90AA1, UTS2, CMTM7, P2RY13, CLC, PAK1, KIF15, GBP5, SLC25A21, TCF15, GPR183, CSTA, PLK1, UTRN, MNS1, GSTP1, HMOX1, KIF2C, NPR3, SIK3, FXN, TUBB2A, THADA, HCST, KIF18B, USP32, NEK6, CD300LF, SAMHD1, NPDC1, MDK, HECW2, TMEM14C, SGK3, GIMAP7, KAT2B, CLP1, BAALC, NME4, CD101, BCL2, TUBB4B, BAG4, ARL4C, JAZF1, ACTN1, SMIM10, MTSS1, HNRNPAB, KCNE1, CDC14A, CDKAL1, AURKB, WDR7, CCDC171, NIPSNAP2, HBB, CYRIB, PBRM1, MYH11, VSIR, ZNF600, TUBAL3, FBXO5, EVI5, COL24A1, CD3G, RAB27B, KPNA2, RAB31, BIRC3, NLRP3, DENND3, BEX1, ELANE, CCDC152, KLF5, SOD1, ZMYND8, CD79A, CD19, LCA5, NFKBIZ, UVRAG, PTGER4, RRM2, DNAJA4, SLC38A5, TLR7, SBF2, FMN1, EGFL7, TBC1D8, CTNNAL1, RCC1, DDX1, CIITA, RSPH10B2, MYO1F, KLRF1, CAPG, DYRK3, MYO5C, NRGN, LILRA1, RHBDD1, SDF2L1, GAB1, GBP1, JAK3, TANGO2, CSF1R, DENND4A, CD247, ATP2B1, CLCN5, ZBTB20, AHNAK, RAD51B, SLC2A6, SMIM1, DHFR, LIMCH1, KIAA1958, NFKBIA, NKAIN2, RNF149, TNF, TPX2, B2M, AKR1C1, SMIM14, TPGS2, SLC25A37, ANTXR2, CD160, CLSPN, DDX10, RHD, DLD, ANKRD12, CA1, DUSP5, FCGR3B, PLK4, IL1B, CD22, METTL2A, SIRPB1, STAG1, CD96, CCNE2, LPGAT1, MSI2, RELL2, GBGT1, SNED1, STAR, SLF1, F2R, CCDC18, UTP20, HMBS, HGF, RAB37, CYBA, MICAL1, C19orf12, CXCL16, EPOR, TMEM176B, CENPP, APP, ATG7, XKR6, RARG, PCDH9, TPM1, MS4A7, LONRF1, LCK, CITED4, FEN1, LILRB1, IPCEF1, CD300LB, RFLNB, LCLAT1, SEC24D, ABCB10, MYBL2, ID2, SRGN, SLC9A9, PYHIN1, XBP1, CCL23, ALAS2, NAP1L3, PLEKHG4B, CBLL1, AFG3L2, RORA, PAICS, TAF1B, RUNX3, PTGDR2, PPP1R18, CCDC85B, ODAD4, LITAF, TOP2A, MAFB, TFEC, PICALM, KLF4, PECAM1, SERPINB1, VAMP5, POLD3, DYTN, HBA2, RNASE2, LRMDA, GRN, HEMGN, AFF3, RHOBTB3, HOPX, FAM13A, AKAP7, SLC38A1, COA7, SYTL4, GSTO2, BCL6, PCNA, TASL, MTURN, GATA1, PPFIBP1, ARHGEF12, CA8, MSH2, FCER1G, POU2F1, ZDHHC14, PCBP4, ZNF541, CELF2, RETN, GBP4, FPR2, DUSP1, CCL3L1, VCL, HLF, GALK1, CTSE, MRNIP, ANKH, SULF2, CPA3, CES1, ORAI2, ARID3A, CHST15, CD4, FOSB, RASGRP2, BUB3, RHOH, SLC44A1, ESF1, CD48, SPAG5, LCP1, PROK2, CCDC138, CD300A, VAV1, PLEKHA5, BMF, EVL, RGS1, ANLN, ELMO1, ST3GAL5, APOBEC3A, ENPP2, KLHL11, BHLHE40, HBD, AMMECR1, PRKCB, AHSP, FGFBP2, TMSB4X, CD74, ADGRE1, ZYX, JAML, FGR, CTSL, HLTF, CD180, DOCK1, PLCB1, CHST2, HCK, UACA, NCAPG, HBM, PA2G4, CDK1, APOBEC3C, SIPA1L1, IGFBP7, GSTCD, LGALS3, SLFN5, CPOX, IRS2, HSPA1A, NCOR2, NINJ1, ABCA2, SPINK2, ANXA2, CKAP2L, DPH6, TFR2, FHIT, STAB1, IFITM3, CD36, SPTB, CST7, FNDC3B, GPC2, PCTP, RPS6KA5, SNX18, KNL1, DDAH2, NREP, VIM
